Paper: PMC12674976
Source: Rummagene, which extracts columns of genes from supplementary tables. Genes are given as human symbols even where the study used another organism, and not in the table's order.

Column: CGE-109-176-s001.xlsx-Variant_details-Genes
Genes (43): ADAMTS7 ANK3 BRDT BSN BZW2 CABCOCO1 CAPN2 CCNH CEL CLTCL1 CSF2 CSMD2 CTBP2 DDX50 DNAH12 DNAH3 EPHA5 ESRRA EXT2 FAAH2 GALNT7 GPHRA GSDME LOXHD1 LRIG3 MKRN2 MPEG1 MYOF NBPF14 NCKIPSD NOXRED1 NRXN1 OR4C5 OR6P1 RHPN2 SLC25A5 SPATA18 SULT1A1 TYRO3 UPK3B WASHC5 WDR91 ZNF100

Column: CGE-109-176-s001.xlsx-Transcripts-Gene
Genes (116): ADAMTS7 ADAMTSL4 ANK3 AP1G2 APTX ASB15 ATXN3 AVL9 BCR BRDT BSN BZW2 C4B CABCOCO1 CABLES1 CAPN2 CC2D1A CCNH CEL CLTCL1 CNGB3 CPLANE1 CPNE3 CR1 CSF2 CSMD2 CTBP2 CYP24A1 DCHS2 DDX50 DGKH DNAH12 DNAH3 DOHH EPHA5 ESRRA EXT2 FAAH2 FANCD2 FBRS FKBP9 GALNT7 GOLGA6L2 GPHRA GSDME H2AC11 H2BC11 HLA-DRB1 HOXA3 HOXA6 HTT KLK10 LNP1 LOXHD1 LRIG3 MBTPS1 MKRN2 MLYCD MNS1 MPEG1 MUC19 MUC2 MUC3A MYO1H MYOF NBPF14 NCKIPSD NDUFA5 NFASC NOXRED1 NPC1 NRXN1 OAT OR4C5 OR6P1 PCDHA1 PCDHA10 PCDHA11 PCDHA12 PCDHA13 PCDHA2 PCDHA3 PCDHA4 PCDHA5 PCDHA6 PCDHA7 PCDHA8 PCDHA9 PEX26 PEX5L PGM1 PIGV RBMX RHPN2 RPL23A RSKR RYR1 SACS SLC25A5 SLC35D4 SLC4A9 SPATA18 SULT1A1 TBX15 TEX9 TLCD1 TRAPPC9 TUBA8 TUBB8B TYRO3 UPK3B VPS13B WASHC5 WDR91 ZNF100 ZNF141
